Paper: PMC2964280
Gene lists read by software from the paper's tables and supplementary files (Rummagene). Names were converted to human gene symbols, whatever the organism studied; row order is not kept.

Column: v1.xml-Table_1-Host_gene
Genes (18): CHFR, AXIN1, BRCA2, CAT, NHEJ1, RNF2, KRAS, IGF1R, CDK6, TNFRSF10B, MRC2, PROM1, PDGFB, GSTM4, MNAT1, CFTR, MKI67, GLI2
